Paper: PMC11597349
Gene lists read by software from the paper's tables and supplementary files (Rummagene). Names were converted to human gene symbols, whatever the organism studied; row order is not kept.

Column: pathogens-13-00922.nxml-Table_1-Gene_Name
Genes (14): ITIH2 FGB HRG ITIH1 APOA1 JCHAIN FGA C8A ORM1 FGG FETUB CFH ALB CD5L
